Paper: PMC2802294
Source: Rummagene, which extracts columns of genes from supplementary tables. Genes are given as human symbols even where the study used another organism, and not in the table's order.

Column: mv-v15-2911.nxml--Gene
Caption: Eighteen nucleotide substitutions (**Table 3**)  Sequence variations found in BMP4, CRYBA4, GDF6, LRP6, RAX, SIX3, SIX6, SOX2, and VSX2BMP4CRYBA4GDF6LRP6RAXSIX3SIX6SOX2VSX2
Genes (9): BMP4 SIX3 VSX2 RAX CRYBA4 SIX6 LRP6 SOX2 GDF6
